Paper: PMC8425702
Gene lists read by software from the paper's tables and supplementary files (Rummagene). Names were converted to human gene symbols, whatever the organism studied; row order is not kept.

Column: IPHB_59_1964542.nxml--Name
Caption: 53, VEGFA (degree = 45), TNF (degree = 51), and RELA (degree = 47) (**Table 3**)  Targets of HXP on MIADORA3NOX4ACHEFLT1LIFPLA2G4AOPRK1ADRB1BDKRB1VDRCASP7PTGS1NR3C2SLC6A4TRAF1CNR2PPARAPDE5ABCL2CYP11B2ALOX15CYP17A1HTR2APLA2G2ANOD2MAPTFABP4ACE2CYP1B1HMGCRHSD11B2TBXA2RSHBGPTGER2CHRM3FABP2FABP3NR1I2MAP4K4HPSE
Genes (39): ABCB1 ACE ADORA1 ADRA2B ADRB2 AGTR2 AKT1 ALOX5 AR BCL2L1 CASP3 CCR5 ESR1 ESR2 FGF2 FOS GSK3B ICAM1 IL15 IL1A JAK2 MAPK1 MAPK3 MAPK8 MDM2 MET MMP13 MMP9 NOS2 NR3C1 OPRD1 PARP1 PPARG PTGS2 REN SHH STAT3 TNF VEGFA

Column: IPHB_59_1964542.nxml--Name_1
Genes (40): ACE2 ACHE ADORA3 ADRB1 ALOX15 BCL2 BDKRB1 CASP7 CHRM3 CNR2 CYP11B2 CYP17A1 CYP1B1 FABP2 FABP3 FABP4 FLT1 HMGCR HPSE HSD11B2 HTR2A LIF MAP4K4 MAPT NOD2 NOX4 NR1I2 NR3C2 OPRK1 PDE5A PLA2G2A PLA2G4A PPARA PTGER2 PTGS1 SHBG SLC6A4 TBXA2R TRAF1 VDR
